Source: Rummagene, which extracts columns of genes from supplementary tables. Genes are given as human symbols even where the study used another organism, and not in the table's order.

Genes (5): IL10 IL13 IL17A IL2 IL5
Column: 12974_2021_Article_2281.nxml--Unnamed_0
Caption: Cytokine levels from brain lysates are summarized in Table **1**  Table demonstrating cytokine and chemokine levels of whole brain lysateCytokinesIL-1αIL-2IL-5IL-13IL-17IL-10

Paper: PMC8520282
